Paper: PMC11541776 (part 2 of 2)
Gene lists read by software from the paper's tables and supplementary files (Rummagene). Names were converted to human gene symbols, whatever the organism studied; row order is not kept.

Column: mmc1.xlsx-S5_LFQ_single_unique-Gene
Genes (854): MYL6B GCH1 TIMMDC1 GSTZ1 TRMT61A OXSM ADAM9 ELAVL4 RNASET2 SLC9A9 MRPL40 CISH HFE GOLT1B PKP4 TSEN34 UBE2L6 RWDD4 CHMP1B VSTM2L WDR6 PNO1 SRPK2 PIK3C2A PPIP5K2 GCSH UTP20 FRMD8 WNK1 MT-CYB ABCC1 CHCHD7 DYNLL1 UBP1 LRSAM1 GLT8D1 TPM2 PDLIM2 RPS29 ALOX5AP CMSS1 SREK1 VRK2 HSPA12B STAM MFAP2 PRPS2 TPRKB PRKAB2 MAL2 SMAP1 RTN4IP1 TMOD2 MRPL21 ITGB6 PAM16 GON7 ACSF3 ARMCX2 NEDD8 PPP2CB DSC1 PLPP1 GPT2 HMG20A RHBDD1 MSRB2 SRA1 AP1S3 UNC119B PCBP3 CREB1 AMDHD2 NCALD SLC30A8 AQP12B EIF4E3 PPM1E ATXN3 SETD1A PRPF38B TMA16 VIRMA BLOC1S4 ZNF22 FXR2 SLIRP GALNT7 SMCHD1 MACO1 ALG8 EXOG PRKCA SYN1 AGR2 FAHD2A PAK4 CD40 TTI1 SLC12A7 CPA4 SSR3 PTPRJ VPS41 TRAPPC2L ZFP36L1 EIF1AX NOS2 GRAMD1A PIGBOS1 BMI1 SLC39A11 CA8 RAB3IP WDR47 SMAD2 UBR3 C2CD4A AKAP10 SLC16A3 PCBD1 TSPAN31 LHFPL2 SLC35F6 IDI1 FAAH2 MRPL55 SET ZC3HC1 LYSMD2 USP8 TSC22D4 HOMER2 MMRN2 FOXRED1 VPS53 C11orf68 DHX37 ATP6AP2 DYNLT1 TRAPPC8 NDUFAF4 NUMB PDF NEK7 CLNS1A TEX10 NSUN4 DERPC RETREG3 TMEM41B IFI30 PIGX STX16 CLDN1 NELFA LRCH1 MRPL33 OAS3 UQCC6 ANKHD1 DYNLL2 TMEM201 RABGAP1 BID OGA FLG2 APC SH3PXD2B MIPEP HAX1 PRKACB SPTB SIPA1L1 MRPS16 SH3BGRL3 TUBA1C SLCO2A1 LSM1 RAB11B ATP6V0C ARHGAP5 INTS9 ELOVL1 WDR59 PGK2 CASP6 RAB6B TUBB2A CYBRD1 TMEM9B MT-ND3 PDCL3 CHLSN PPWD1 MRFAP1 APOBEC2 PNPLA7 CAMK1D TMEM163 LSAMP PRAF2 ATAD3B ELANE IFRD1 TMEM243 GJB1 ST18 RBM15 COL5A1 SMIM20 NT5C TRAPPC10 RNF126 OSBPL11 AIDA TAPBPL GSTA4 MKNK1 ZNF800 AP2S1 HDAC6 MAEA MTERF4 CHCHD4 BTAF1 THTPA PARP14 GTF2F1 IL33 ARB2A RALGAPB FLRT2 SYF2 MTMR7 MIEF1 RARS2 SGSM2 CCDC51 RAB9A PDE3B NAA16 CIAO2B PFDN4 EIF2D SYPL1 VPS33B SLC29A1 C1orf167 UTP18 FGGY GSTM4 RNF20 CTRB2 ZBTB20 HRG FCER1G NFX1 UQCRFS1 COX7B PTPN9 FMC1 WDR46 WDR24 CTCF WIPI2 SUMO2 TSPAN7 SIRT5 PLG HECTD4 MRPS7 GMFG SUPT4H1 GID8 GGT1 C8A GPRIN3 CD276 KIF3B ASAP1 MRPS5 SUMO1 CRABP2 SUGP1 UNK DTNB FYTTD1 ASCC1 YJU2 TPST1 MRPL42 TMEM230 ADGRE5 SERINC1 RARRES2 TSC22D1 RNF170 ARPIN FBP2 TPK1 ERAP2 YIPF2 WASHC3 TMEM63A PGAM2 FCGRT PPP1R11 JTB TIMM22 RPS27 INPP5K CD55 LUZP1 ZFYVE1 BNIP3L GNAI1 PAK1 TMED6 ROR1 GDAP1L1 KIAA1143 ZW10 IFNGR1 SNAP25 TMEM179B REEP6 MTIF3 PLEKHF2 OARD1 YIF1B CHMP3 POLR3B TMT1B ARGLU1 CCDC8 GTF3C4 IRF2BPL GSTA1 DGKZ TBC1D5 DDT TANK ANKS1B AQP8 CDC40 POFUT2 YIPF5 GNB4 STRN GGACT TFCP2 RSF1 COX20 SDHC SP110 COL28A1 SMARCA1 PKNOX1 AGPAT1 TIMM13 IFITM3 EIF1 MRPS24 RCC1L CHCHD2 EPHB2 TNC HTRA1 TMEM123 ST7 PPP3CC NUDT2 FAIM MED15 RFX1 SRGAP3 MALSU1 BPGM SOD3 WDR74 NT5C2 SDHAF4 WDR12 DIDO1 PHACTR4 TSPAN13 TUBB2B CX3CL1 OTULINL SNAPIN TSSC4 SGCD ELOF1 OSTF1 YTHDC1 MINDY1 QTRT2 SLC43A2 SLC35A1 ACADL CMC2 ANKLE2 SLC38A2 STK4 PSD PDLIM3 METTL1 NOL11 CRADD STAU2 UBE2G1 MRTFB TDRD3 AMBP IRF3 CYP27A1 PRPF38A CDC42BPA TSPAN3 MIMS2 RPTOR MLX MPZL1 NUP43 PROCR CLPTM1L CPM UBE2H TMEM167A CCDC86 EIF3C ARHGEF2 CDC42EP4 LGALS9 MADD CCDC50 CHMP1A TRAPPC1 EEF1A1 MRPS35 IER3IP1 MGAT4A DYNLRB1 ZCCHC3 TIMM10B EPB42 YIPF1 SIN3A CAVIN3 CD34 AIG1 FLYWCH2 TMEM258 SDC2 LGALS2 SERF2 SMPDL3B DDX49 C16orf89 PPP1R13L DGUOK AIF1 BRD3 CRIPT DEGS1 UBR1 RRS1 BACC1 FAF1 LARP7 USP48 TMEM184C ATP5IF1 ISCA2 RPL26L1 TSPAN15 OXA1L LSM12 ELP3 ASDURF MRPL27 PAPOLA ORC5 MOCS2 PEX11B TCEAL9 CDK9 MYO10 GALNT6 NRF1 CLEC16A ADRA2A DPT RGL2 SP1 RNASE1 CDKN1B MEAK7 ARL2 TBC1D10B PKIB TPD52L1 PTPN12 TUBB4B ATG13 PUDP PPIG TIMM29 EMC6 XRCC1 ENG NTN4 PUM3 DCTPP1 RHBDF2 RPP40 PHAX TCEAL6 XYLB TBC1D30 SMARCAD1 ODF2 TCEAL3 SEZ6L2 POLG SIDT2 BAZ1B STEAP3 SSH3 NAA35 CRP CCDC186 PDK2 DDC ARHGAP12 SHFL TMEM259 TMEM65 PNPLA6 AKAIN1 TM7SF2 PHACTR2 UBR7 MT-ATP6 STIM2 AGO3 SMIM1 ZSCAN18 EOGT MRPL10 LRRFIP2 CHTOP C12orf57 PPIC TMEM38B LRRC41 SLC66A3 HSBP1 SPP2 ACP6 DTD2 TSPAN8 NPM3 SULT1A1 TUBB4A UROD ATG9A NUDT4 UBFD1 UBE2V2 COX16 TRMT61B ZFYVE16 ZPR1 PIGK RNASEH2B MRPS6 FTL SCD5 PLP2 TMEM39A MTFR1L FMR1 PLEKHM2 SIAE PLAU NQO1 COQ7 ERG28 STAM2 ATG4B CDC42EP1 SERPINE2 GET4 AHCYL2 CSTF2T RFC2 GSTA2 JSRP1 CXCL11 C17orf75 ARHGEF11 MBNL1 AKAP8L ATXN2 FAM174B PHF6 VPS33A NAPB TATDN1 TRAPPC11 THOC7 AP1S2 LAS1L MID1 RIOX2 SNRNP27 WDR26 METTL15 FADS2 ARMCX1 SVIP BRAF PSPH MFSD6 FHL2 COA7 SUGP2 CTPS2 CD200 LYRM7 CD9 GDF15 TMEM115 GPR180 SLC23A2 CMC4 KEAP1 ITCH CERS4 KTI12 AFMID AMACR CAMK2G FSD1L RIPOR1 MAP4K3 FREM2 ACBD5 GPT COQ10B NCOR2 COBL BORCS7 PTBP2 ALG12 SPARCL1 RAB22A TJAP1 RPF2 THOC1 CA9 PDZK1IP1 MCU NBN MRPL28 MTHFD1L ELF1 PPP1R37 MRPS25 TOMM20 XPC C6 VAV2 WAC SDK1 RAC1 CPEB4 SYT16 ADA TMPPE WNT16 LGALSL CDK4 CLIP2 BORCS6 CCDC124 MPP1 WRNIP1 CMTR1 RIPK2 DNMT1 CWC27 UBE2J1 WDR4 TMLHE TMTC3 LYAR TCAF1 SLC8A2 TATDN3 KCNJ6 ACTR1B LRCH4 HERC4 MICOS10 FAM120C BCCIP NECAP1 GAS2 COPS7B INPP4B ITPK1 SH2D4A MED29 PLCH1 ANK2 TMEM192 CTSH NOP10 MGST2 MTPAP TSPYL5 COL21A1 NDUFV3 AMT SPG21 ANXA9 CLCN3 UBD CDKN2C KRT78 WLS TIMM8A JPT1 MAFF MOB2 MSI1 CASKIN2 ZFYVE19 RIMOC1 IRAG2 PPP1R9A SH3GL1 ZNF622 SUPT6H AP3S2 GFER MFN1 ISCA1 ARAF PTPN2 SP3 MAGOH BIN1 COA4 ACTBL2 TMEM256 CMIP TJP3 WDR43 LYN SV2A APOL1 GDPGP1 AARSD1 OFD1 SHISAL2B UBE2A CNIH4 ABR NDUFAF3 ERBIN RPL36AL DDX20 MT2A SYTL4 CUX1 YME1L1 MT-CO3 MOCS3 PCYT1A MMP24OS EIF1AD DDX3Y CIAPIN1 CTSA ZHX2 HSDL1 WDR45B RBM12B ZFP91 COX7A2 FOSB TPRG1L MANBAL ARHGEF5 RFTN1 RBSN DTNA LAMTOR5 EGLN1 LYST ACP3 AGO1 QPCTL TRAF2 CCDC91 AKAP8 GNL3L REG3G PAIP2B MRPS15 ALG14 TNFSF10 TMSB10 SORBS1 TCAF2 ALG3 ZC3H7A BAD MRPL54 THY1 NFKBIA SMAD4 HPCAL1 MGMT MMS19 GHITM CPPED1 IFNG RDH10 SLC35B3 BCL10 WDR37 NME2 ADISSP VAMP3 MEPCE MAD1L1 ME3 SGTB CLIC6 UPP1 NPEPL1 LLPH HSPA12A NTMT1 SLC31A1 POGZ RPL29 RABEP1 WNK2

Column: mmc1.xlsx-S6_TMT_MS2_single_unique-Gene
Genes (627): HDHD5 ADD1 TMOD3 SLC25A24 MAGI1 PRAF2 PPA2 MRPL1 PNPLA6 BZW1 NBAS IWS1 PDCD5 TJP2 ECPAS RCC1 SHTN1 PRPF6 CYP7B1 FNDC3A PTK7 ALDH1L1 GRSF1 COL23A1 DHX32 RBP4 SART3 GSTM2 RARS2 TMA16 PBXIP1 SNRPF APOH DAZAP1 HMGN3 PABPN1 COX7A1 OSGEP AP2A2 LUM EIF2B1 GRK2 DPYSL5 SYT5 MCCC1 CD2AP SEC16A AASDHPPT RPS26 ACTB GALK1 CKAP5 MEIKIN SLC38A10 HNRNPA1 HNMT TOMM22 NUPR1 SERINC1 CAB39 F11R CHMP4B KLC2 VAMP2 EIF2B5 TSPO EIF4E2 SAMM50 GET3 PCYOX1L IFITM3 CAPZA1 MT-ATP6 UBR4 HID1 APPL2 NUP188 CRMP1 ATXN10 SYP SNX3 PLP2 SLC30A7 NDUFA6 COPG2 GHITM RAB3A PKP2 MAPK13 PDS5A RPS6KA3 TUBB8 SCAMP4 SRSF2 TMEM245 OSTF1 NCBP1 IMPA2 PPP1R1A RPL38 APOBEC2 FUBP3 SORD CNN3 PPIG BPNT2 KPRP MRPS5 NENF COG8 MRE11 SLCO2A1 MSL1 GSTA2 YIPF3 STX18 CCDC124 RCN1 NPTX2 STK10 DNM2 EFHD2 TAP1 AP1S1 ERLEC1 NUP205 SH3GLB2 SCRN1 EMC10 KPNA3 LSM8 RUNDC3A PCCB TAP2 MT-CO3 STAT5B S100A13 MTCH1 AK3 IARS2 ELOB NSDHL STOM FAM120A COL6A6 COL5A1 PSMB1 AMY2B RAPH1 SAA1 KIF5C LYZ SCOC PSMD14 CCNY PXN TRIR TGFBRAP1 PRPS1 TPR EIF1 PLCXD3 TAPBPL ARF6 RANBP2 JAGN1 NSFL1C BSG GBF1 PTMA IFI30 RBM10 DDX23 SMC3 CCDC22 CAPG PDP1 HSD17B2 UBE2I TTC38 PPP1CB CCDC47 NUCKS1 GPS1 NME2 MRPL17 MUC13 ECHDC1 UCHL5 HDHD2 AKR1C3 MRPS9 RMDN1 MRPL46 TIMM44 TMEM258 PAICS SCLY EI24 DHRS1 CTDP1 DCPS SFXN2 NDUFAB1 ACP1 SLTM MYLK TMEM167A COMMD9 AMPD2 SNRPB2 C9 HOOK3 HSD17B11 NPY CALU TSTD1 CP MMUT ERO1A FAM3C APP CD9 GALK2 ARL1 IPO7 CLDN3 MYL9 IST1 SUGT1 DNAJC13 MICOS13 HMGN2 SORBS2 FLG EIF1B SLC33A1 TMED3 CISD1 ATG7 TWF1 RPL37 RPA1 HK1 ASAH1 MYDGF DYNLL2 EPB41L2 CD63 CDC42EP1 DDAH1 SAMD4B TAPBP AP2S1 DNAJB9 APPL1 SART1 NUDT19 DPM3 CORO7 NDUFB6 MEPCE SNX5 FLOT2 EMC4 SHPK NAP1L4 MYEF2 DNAJC10 TDRKH C2CD4A SSRP1 TXN2 CCS OCIAD1 NUP98 TCOF1 REG3G SLC27A3 PLRG1 TM9SF4 GIPC2 STBD1 OCRL ASL EXOC8 ACIN1 RPF2 PAK4 PPP1CA TCEA1 EEFSEC COXFA4L3 RETSAT RPS4Y1 PEA15 ITFG1 EIF3K SNRNP70 DPAGT1 DNPH1 IDE S100A8 TACSTD2 BNIP1 MYO18A PPP6R1 AP2A1 HIP1R UQCR10 HINT2 NDUFC2 RBBP9 TMX4 NT5DC2 CUL4A GNG2 XRN2 MAPK9 SEC62 SRSF9 PPP1R1B GNA11 NUDCD1 HBS1L UBAP2L CARM1 XIAP BCLAF1 CRIP2 OGT ETHE1 KIFBP FGD4 DERA SNRPD3 NUBP2 ZC3H15 RNF185 PSIP1 DNAJC11 NPC2 CZIB HELZ GOLGA4 FGL1 PON2 NCAM1 MGST1 AOX1 ASPSCR1 SLC25A20 NPTN GTF2I CROCC KIF2A PRKRA PABPC1 ZZEF1 IMPDH2 PRPSAP2 NDUFB8 NUP93 TARDBP RECQL LCP1 MTPN MRRF NDUFS6 WASHC5 HRNR PRKACA UBA6 LYPLA2 MCCC2 LENG9 COL14A1 TSLIG3A UFC1 CACNG6 SET EDF1 FNTA PARP4 RBMXL1 PREB CNOT2 PPOX CADM1 KIAA1755 G6PD SYPL1 MTMR3 MYO6 ESYT2 PPP5C ADD3 ATP5MF DENR PRMT1 DDX21 SCP2 ATP6V1H ATPAF2 PYGB NUCB2 TOMM20 CRYL1 RWDD1 GOLPH3 ADRM1 PCSK2 FCSK POR YIPF5 ARL6IP1 TMED5 CD151 SBSN QSOX2 SDF2L1 ADAM10 ECHDC3 YTHDF3 DDR1 OSTC SLC39A14 ABCF1 ARMC5 RAP1GAP LANCL1 SEC23A SLK VPS26A CXCL10 EMC2 MRPL12 NEDD8 YKT6 SLC25A22 CBX5 FYCO1 NMT1 SEC61G SEC24A RSL1D1 SMS ALDH5A1 PARP9 RSU1 SF3A2 ATG3 DHRS7B CUTA NME3 PSMD10 ODR4 PRP4K DNAJB4 EIF3C SKIC8 SH3GLB1 PPP4C HSDL2 ACTG1 CYP20A1 ZNF512 KMT2A EPPK1 RRP12 USE1 HPX ALAD PC HMGN1 NDUFB7 GSPT2 GPD1 B4GAT1 ATOH7 MAP2 SELENOS IVD SARNP GSPT1 GFUS BCKDHB UBE2Z UQCRFS1 EXOC5 PDHX UBE2M GOLM1 GPR108 UQCR11 SRSF4 ALG6 REV3L UQCRQ PRXL2B GPHN MTCH2 SLC44A2 CAMSAP3 DUT COPS8 GOLT1B UFSP2 PDAP1 PSPC1 TMSB10 FUCA1 GBE1 VWA5B2 SMC1A SLC35F6 COQ9 SLC16A10 RRP1 ATP6V1D FUS YIF1A VPS36 PARM1 THRAP3 TMEM120A MAPRE3 NUTF2 COASY STX16 OXCT1 TMPO PAM LRBA S100A9 PAPSS1 STX12 H3-3A HSPA2 EFTUD2 CLGN SNRPD1 AP3S1 CUL5 NR2C2AP GCH1 GRM2 MIA3 CDIPT COQ8A PEF1 PTPA LAMP2 TMEM132B HLA-C DIS3 MRPL38 APEH GOLGA2 AKR7A2 RAB6B CIAPIN1 VIL1 COX5B LSM2 DCPH1 GPD1L OXSR1 DLG1 ATP5MK SF3B6 INPP1 COPS2 BTF3L4 CHMP2A DNAJB1 MAN1B1 DERL1 FSCN1 PLS3 MGST2 SCO2 GRHPR TJP1 HP GOSR1 NDUFB5 ANP32B IDH3A CAVIN2 ISG15 MT-CO1 PIK3C3 ASTN1 CPVL MAP1B COL2A1 LDLRAP1 AGPS MACROD1 SF3A1 SUCLG2 ITGA1 TOP1 PUF60 CHMP3 CYP51A1 KLK1 BLVRA TUBB4B MAPRE2 GNA13 STX5 FKBP5 PICALM MECP2 G3BP2 SF1 SRP9 GLUD1 ISYNA1 RAB27A PCMT1 GSS RPRD2 RAB8A FABP4

Column: mmc1.xlsx-S7_TMT_MS3_single_unique-Gene
Genes (413): TCERG1 TBC1D5 ALDH7A1 SELENOF TMEM245 GLG1 MYH10 HMGA1 IER3IP1 RAD50 OXCT1 SRSF2 MYADM H1-10 MAPRE2 TPT1 PRPF6 PAFAH1B3 SCAMP4 SAA1 CIAPIN1 BPNT2 F11R GFUS SHTN1 PLP2 EIF2B1 THRAP3 HINT2 ATP6V1C1 CAPZA1 APEH GAD2 S100A4 CTNNA2 ASL WDR11 PIP4K2C COIL AP2B1 XRN2 RELA FLOT1 SEC23A COX7B SNRNP70 ERO1A AMY2B BGN DNAJA2 RARRES2 LARP1 ATP6V1D LPCAT3 BCAT1 RPL36AL KCTD12 PRP4K BCAM DNAJC8 NDUFA8 PCCB RPL26 GET3 ARHGAP1 CRK NDUFAB1 ASPDH KMT2A PDAP1 ZNF22 AQR TPP1 PKP3 ALDOC NDUFS5 SLC25A22 AP1S1 ARL6IP1 CD99 TMPO AGPS LAMP2 H3-3A RAB21 TPM1 ACTG1 PSMD12 SEPTIN9 PRKRA HLA-B PDHX ADSL COG8 TAPBP HSD17B2 NDUFA13 PICALM DNAJC13 CDIPT EIF1 NDUFB11 GTF2I RAB5A TPR GOLM1 PABPN1 HEATR1 NUCB1 ACIN1 PABPC1 CNOT12 ETHE1 ZNF23 TSPO ECHDC1 WASF2 G3BP1 DYNC1LI2 SMPDL3B GCDH SAFB LHPP FLII SEC61G GPR108 PON2 CD36 VPS25 PDLIM1 APOD EPB41L1 SNRPD2 PRSS3 ATP2A3 RBBP9 RBM26 TM9SF1 REG3G RETREG3 PRAF2 SMS MAPK9 ZNF800 PCYOX1L PMM2 KPNA3 CHMP4B ELOB ECPAS VPS26A MRPL12 PIP MSH5 TCEA1 TMOD3 APP MT-CO1 TMEM167A SNX27 HPX CISD1 EXOC5 HEXB S100A13 MPI NDUFV1 FNTA PRMT1 TMX2 ACOXL FABP4 NMT1 NENF TBC1D15 CACNG6 RBMXL1 RPL36 KIF5B CRELD2 HMGN1 UCHL5 TMED3 MCCC2 OPA1 MCCC1 CUL4A PPP5C MYO5C PIK3AP1 COX5B SLC39A14 FKBP5 CC2D1A MTCH2 PROC SNRPE BNIP1 ATG3 RAB5B TMEM205 GDA SFXN1 GALK1 OSTC ITGA1 GPD1L AP1B1 FUS KLK11 ADRM1 PRPF40A ARSL FGL1 ERGIC1 PPT1 IMPDH2 SST TUBB4B RHOA GOLPH3 RPL37 DYNLL1 DNM2 SCOC ACTB SAR1B SNRPD3 PAICS SYPL1 PTGES2 MRE11 DARS2 CC2D2A SUGT1 DYNLL2 FAU PREB UBA52 DTYMK NDUFC2 SNRPB2 FNDC3A ABHD10 B2M TMEM33 YIPF6 NUPR1 LETM1 SLC35F6 TXNRD1 S100A9 SHOC2 CUL3 TMEM258 NUTF2 PHF5A APOH NDUFS6 CUTA COX7A1 TMCO1 COPS2 PRXL2B SF3A2 FLG NDUFA6 CAPRIN1 STX3 H2AC21 CPA3 DNAJC11 DDX21 PTMS NSUN2 GOLT1B ACADS NEDD8 HID1 NUCKS1 ANKRD29 NIPSNAP1 COX6B1 NUDC S100A8 KRTCAP2 SNRPA AP3B1 PIK3C3 COX6A1 TC2N OGT MGST1 RPS26 UBE2N ACP2 TIMM44 PEF1 NDRG1 RECQL4 UQCRH CAT ARMC5 RPL38 VAMP2 PNP LGALS1 GOLGB1 NDUFB4 EDF1 UAP1 SEMG1 MYDGF HNMT LYZ PPP1R7 SNRPD1 TMOD1 PDLIM5 LRBA BAG5 GC TXN2 EHD2 YIF1A NPTX2 SEC23IP XPO1 NIPSNAP2 SNRPF USP7 UBAP2L TOP1 MAPRE3 MAPK1 UQCR11 NAGK GLUD1 CNN3 PSPC1 CACYBP MGST2 PPIF ASPSCR1 CDC50A LYPLA2 EIF4E2 PIGR DNM1L PTPN11 ARL1 COQ9 RBM14 PSMA5 EIF2S3 SARNP MAPK13 GOLGA2 NDUFS2 SLC16A10 PPP1CA SHPK CD9 MAGT1 TSLIG3B ACP1 CAMK2D PGLS SLC39A7 DPAGT1 NSFL1C OCIAD2 EEFSEC AP2S1 DBT LSS CLDN3 DPM3 GSPT1 UCHL3 NPTN AK2 ZNF207 HIP1R TACSTD2 ISOC1 CLIC4 SYNE2 HIBADH ERH RPF2 CTSZ HPRT1 BUB3 MCFD2 HARS1 SNTB2 DNAJB4 PCMT1 TRAPPC3 RAB11B STX5 EIF3C GAR1 PPOX CYP7B1 PPP1CB PPP1R1B NDUFS7 GSPT2 RAB6A USP9X PRKACA
